Paper: PMC10958850
Gene lists read by software from the paper's tables and supplementary files (Rummagene). Names were converted to human gene symbols, whatever the organism studied; row order is not kept.

Column: 12864_2024_10210_MOESM1_ESM.docx-3-Name
Genes (13): TOP2B ARHGAP11A KIF14 LBR MCM4 NET1 KIF23 UHRF2 MCM2 MAP1LC3C HMMR ANLN MCM7

Column: 12864_2024_10210_MOESM1_ESM.docx-6-Name
Genes (11): CADM3 REM1 DSCAML1 CACNA2D4 SYT1 PER1 NPR1 DRC11 SPR SORBS1 PLEKHG7

Column: 12864_2024_10210_MOESM1_ESM.docx-8-Name
Genes (12): GSTM1 TMEM14C QDPR PEBP1 ACBD7 AIF1 TMPRSS9 NDUFB4 COMMD7 TMPRSS11D C1QTNF3 SOD1

Column: 12864_2024_10210_MOESM1_ESM.docx-10-Name
Genes (15): CASD1 RHO STAR GRIK3 ZSWIM3 GAL3ST1 B3GNT6 FLT1 GRID2 VMO1 UGT2A2 HTR1F DPEP1 FLT4 TOPORS
